Paper: PMC5572168
Gene lists read by software from the paper's tables and supplementary files (Rummagene). Names were converted to human gene symbols, whatever the organism studied; row order is not kept.

Column: bjc2017205a.nxml--Gene
Caption: using QuantiFast SYBR Green PCR Master Mix (Qiagen) and dedicated primers that were designed (**Table 1**)  Primers used for gene analysisHumanGAPDHG6PDB2MPPIAARHGAP 26ARHGAP 32MYO9AVAV3SRGAP 2Murine
Genes (6): B2M, G6PD, GAPDH, MYO9A, PPIA, VAV3
